Gene lists read by software from the paper's tables and supplementary files (Rummagene). Names were converted to human gene symbols, whatever the organism studied; row order is not kept.

Genes (9): DDX3Y, EIF1AY, KDM5D, NLGN4Y, RPS4Y1, TMSB4Y, USP9Y, UTY, ZFY
Column: 13062_2025_598_MOESM2_ESM.xlsx-Table_S7_cluster_genes_PanCan-clst_1; 13062_2025_598_MOESM2_ESM.xlsx-Table_S8-clst_29

Genes (740): ABHD11, ABHD17C, ABO, ACOT4, ACSF2, ADAM15, ADAMTSL5, ADGRF1, ADM2, ADTRP, AFDN, AGPAT2, AGR2, AGRN, AIFM2, AJUBA, ALDH3B2, ALKAL1, ALOX15, ALOX15B, ALS2CL, AMIGO2, ANKEF1, ANKRD22, ANKRD9, ANO1, ANO9, ANXA11, ANXA2, ANXA3, AP1M2, AP1S3, APOL1, AREG, ARHGAP40, ARHGEF16, ARHGEF19, ARHGEF28, ARHGEF35, ARHGEF38, ARHGEF5, ARRDC1, ARSD, ASS1, ATAD3C, ATP2C2, ATP8B1, AVPI1, B3GALT4, B3GNT3, B3GNT8, B4GALNT2, B4GALNT3, B4GALT1, BACE2, BAIAP2L1, BARX2, BCAM, BCAT2, BCL2L1, BCL3, BDH1, BICDL1, BICDL2, BIK, BLACAT1, BMP3, BOK, BSPRY, BTC, C1QTNF12, C1orf115, C1orf116, C1orf210, C2CD4D, C2orf15, C3orf52, C6orf132, C6orf141, CAMSAP3, CAPG, CAPN1, CAPN13, CARD10, CARD14, CASP6, CASZ1, CBLC, CCDC120, CCDC24, CCDC60, CCL28, CCN6, CCNJL, CCNO, CCNP, CD164L2, CD177, CD24, CD55, CD9, CDC42BPG, CDC42EP5, CDC50B, CDCP1, CDH1, CDH3, CDKN1A, CDS1, CEBPB, CELSR1, CEP170B, CGN, CHMP4C, CIB1, CITED4, CKMT1A, CKMT1B, CLCF1, CLDN1, CLDN23, CLDN3, CLDN4, CLDN7, CLDN8, CLIC1, CLIC3, CLIC5, CLIC6, CLPSL1, CMTM8, CNGA1, CNKSR1, COL17A1, COMTD1, CORO2A, COX6B2, COXFA4L3, CRABP2, CRACDL, CRACR2B, CRB3, CRYBG2, CSF2, CST1, CST2, CST4, CST5, CST6, CTDSPL, CTSH, CXADR, CXCL1, CXCL14, CXCL16, CXCL17, CXCL5, CXCL6, CXCL8, CYP2S1, CYP39A1, CYP4B1, CYP4X1, DEFB1, DEGS2, DENND2D, DHCR24, DHCR7, DHDH, DHRS3, DLG3, DMKN, DNAH2, DOK7, DSC2, DSG2, DSP, DTX4, DUOX2, DUOXA2, ECHDC2, EDN1, EDN2, EFHD2, EFNA1, EFNA4, EFNB1, EFNB2, EHF, ELF3, ELF5, ELMO3, ELOVL1, EML2, EMP2, ENTPD2, ENTPD3, EPB41L4B, EPCAM, EPHA1, EPHA2, EPHX4, EPN3, EPPK1, EPS8L1, EPS8L2, ERBB2, ERBB3, ERICH5, ERP27, ERVMER34-1, ESPN, ESRP1, ESRP2, EVPL, EXPH5, EZR, F11R, F2RL1, F3, FAAH, FAAH2, FAM110A, FAM110C, FAM3B, FANK1, FBP1, FBXL8, FERMT1, FGFRL1, FHDC1, FHIP1A, FLNB, FOXA1, FOXP4, FOXQ1, FRK, FUCA1, FURIN, FUT1, FXYD3, FXYD4, FZD6, GABRE, GABRP, GALE, GALNT12, GALNT3, GDF15, GDPD3, GFUS, GGACT, GGT6, GJB3, GJB4, GLB1L2, GLOD5, GOLT1A, GPR157, GPR160, GPR39, GPRC5A, GPRC5C, GPRC5D, GPRIN2, GRAMD2A, GRB7, GRHL1, GRHL2, GRTP1, GSTO2, GTF2IRD1, H2AJ, HDHD3, HEBP2, HES1, HID1, HOOK1, HOOK2, HPGD, HSBP1L1, HSD11B2, HSPA1B, HTATIP2, ID1, IER3, IFNLR1, IGSF9, IL17RE, IL20RA, IL36R, ILDR1, IMPA2, INAVA, INF2, INPP5J, IQANK1, IRF6, ITGA2, ITGA3, ITGA6, ITGB4, ITGB6, ITPKC, ITPR3, JAG2, JPT2, JUP, KCNK1, KCNK5, KCNK6, KCNN4, KDF1, KIAA1217, KIAA1671, KIF12, KISS1, KLF5, KLK10, KLK11, KRT18, KRT19, KRT23, KRT7, KRT8, KRT80, KRT81, KRT86, KRTAP4-1, KRTCAP3, LACTB2, LAD1, LAMA3, LAMA5, LAMB3, LAMC2, LARGE2, LCN2, LDAF1, LDLR, LEMD1, LENG9, LGALS3, LGALS3BP, LGR4, LGR6, LIPG, LIPH, LLGL2, LMNTD2, LMO7, LPAR5, LPCAT4, LPIN3, LRATD1, LRATD2, LRG1, LRP5, LRRC1, LRRC61, LSR, LTBR, LYPD6B, MAB21L4, MACC1, MAGIX, MAL2, MALL, MANSC1, MAOA, MAP3K21, MAP3K9, MAP7, MAPK13, MAPK15, MARVELD2, MARVELD3, MB, MCU, MECOM, MET, METTL27, MFSD6L, MGST1, MGST2, MISP, MISP3, MKNK2, MMP12, MMP15, MMP7, MOCOS, MPP7, MPZL2, MPZL3, MROH6, MS4A15, MSLN, MST1R, MUC1, MUC16, MUC20, MUC4, MYH14, MYL12A, MYL12B, MYO1D, MYO3B, MYO5B, MYO5C, MYZAP, NAPRT, NCMAP, NECTIN2, NECTIN4, NEDD4L, NET1, NHERF1, NHSL3, NIBAN2, NIPAL1, NOXA1, NPAS2, NPNT, NQO1, NR2F6, NRARP, NRTN, NSUN7, NUAK2, NUDT8, NUP62CL, NUPR2, OCIAD2, OCLN, OPLAH, ORMDL2, OSBPL10, OVOL1, OVOL2, OXGR1, PACSIN3, PAK4, PAK6, PARD6B, PATJ, PAWR, PCBD1, PCDH1, PDLIM1, PDZK1IP1, PERP, PGAP3, PHLDA2, PIGR, PIM3, PITPNM3, PKP2, PKP3, PLA2G4F, PLA2R1, PLAAT2, PLBD1, PLCD3, PLEK2, PLEKHA7, PLEKHG3, PLEKHG5, PLEKHG6, PLEKHN1, PLPP2, PLS1, PLXNB2, POU2AF2, POU2AF3, POU2F3, PPA1, PPCS, PPDPF, PPFIBP2, PPL, PPP1R13B, PPP1R13L, PPP1R14C, PRKCD, PRKCZ, PROM2, PROSER2, PRR13, PRR15, PRR15L, PRRG2, PRRG4, PRSS22, PRSS8, PSCA, PSD4, PSORS1C1, PTGES, PTK6, PTPN3, PTPRF, PTPRU, PWWP2B, RAB11FIP4, RAB17, RAB19, RAB20, RAB25, RAP1GAP, RAPGEFL1, RARG, RARRES1, RASAL1, RASEF, RASSF10, RASSF6, RASSF7, RBBP8NL, RBM47, RCAN3, RDH13, RHBDL2, RHOD, RHOV, RHPN2, RIPK4, RIPPLY3, RNF183, RNF207, RNF223, RNF39, RNF43, RORC, RPH3AL, RPS6KA1, RRBP1, S100A10, S100A11, S100A14, S100A16, S100A4, S100A6, S100P, SAA1, SACK1B, SACK1F, SACK1G, SACK1H, SAMD10, SAMD12, SAT1, SCGB2A1, SCGB3A1, SCNN1A, SCNN1B, SCNN1G, SDC1, SDC4, SDCBP2, SDR16C5, SDR42E1, SEL1L3, SELENBP1, SEMA3F, SEMA4B, SERINC2, SERPINB5, SFN, SGPP2, SH2D3A, SH2D4A, SH3BGRL2, SH3RF2, SHANK2, SHB, SHISA2, SHROOM3, SIGIRR, SIM2, SLC10A3, SLC12A7, SLC12A8, SLC15A1, SLC16A13, SLC16A5, SLC25A10, SLC26A9, SLC29A2, SLC30A2, SLC34A2, SLC35F2, SLC37A1, SLC39A4, SLC44A4, SLC4A11, SLC50A1, SLC52A3, SLC9A2, SLC9A4, SLITRK6, SLPI, SMAD6, SMAGP, SMIM22, SMPD2, SMPDL3B, SOWAHB, SP6, SPINT1, SPINT2, SPR, SPTBN2, SPTSSB, SQOR, SRC, SRMS, SSH3, ST14, STAP2, STARD10, STEAP1, STPG1, STX19, STX3, STXBP2, STYK1, SULT2B1, SYNE4, SYNGR2, SYT7, SYT8, SYTL1, SYTL5, TACC2, TACSTD2, TBC1D2, TBX3, TC2N, TCEA3, TCIM, TDRD5, TEAD3, TES, TFAP2C, TFCP2L1, TGFA, TGIF1, TGM2, THEM6, THSD4, TINAGL1, TJP3, TLCD1, TLCD2, TM4SF1, TMBIM1, TMC4, TMCO4, TMED3, TMEM102, TMEM125, TMEM184A, TMEM213, TMEM238, TMEM254, TMEM270, TMEM45B, TMEM52, TMEM54, TMEM61, TMEM92, TMPRSS13, TMPRSS2, TMPRSS3, TMPRSS4, TNFRSF10A, TNFRSF12A, TNFSF10, TNFSF15, TNK1, TNNC1, TNNI1, TNS4, TOB1, TOM1L1, TOP6BL, TPBG, TPD52, TPD52L1, TRADD, TRIB1, TRIM29, TRIP10, TRNP1, TRPM4, TSKU, TSPAN1, TSPAN15, TSPAN6, TSPO, TST, TSTD1, TTC12, TTC22, TTC39A, TTC9, TUBA4A, TUFT1, UBXN10, ULBP3, UNC93B1, UPK1B, UPK3B, USP43, VAMP8, VASP, VDR, VGLL1, VIPR1, VSIG2, VTCN1, VWA2, VWA7, WDR72, WFDC2, WNT10A, WNT11, WNT5A, WNT9A, WWC1, XDH, XKRX, ZBTB42, ZBTB7B, ZBTB7C, ZC3H12A, ZNF165, ZNF503, ZNF860
Column: 13062_2025_598_MOESM2_ESM.xlsx-Table_S7_cluster_genes_PanCan-clst_2

Genes (355): A2ML1, ABCA12, ABCA13, ABTB3, ACER1, ACP7, ADGRF4, ADH7, AHNAK2, AIM2, AKR1B10, AKR1B15, ALDH3A1, ALOX12B, ALOXE3, AMTN, ANKK1, ANKRD65, ANXA1, ANXA8, ANXA8L1, AOPEP, APOBEC3A, AQP3, ARHGAP23, ARL4D, ARTN, ASPG, ASPRV1, BAIAP2, BCL2L10, BDKRB1, BNC1, BNIPL, BPIFC, C6orf15, CALML3, CALML5, CAPN14, CAPNS2, CASP14, CCDC190, CDA, CDKN2B, CEACAM19, CERS3, CFAP251, CIDEA, CIMAP1C, CLCA2, CLCA4, CLMB, CNFN, CNGB1, COL4A6, COL7A1, CPA4, CRCT1, CRNN, CSF3, CSTA, CSTB, CYP24A1, CYP27C1, CYP4F22, CYSRT1, DAPL1, DEFB4A, DENND2C, DHRS2, DLX3, DLX5, DSC1, DSC3, DSG1, DSG3, DUOX1, DUOXA1, DUSP14, DUSP7, EDARADD, EN1, ENDOU, EPGN, EPHX3, FABP5, FAM89A, FAT2, FBXO27, FGFBP1, FGFR3, FLG, FOSL1, FOXE1, FOXN1, FRRS1, FST, FSTL4, FZD10, GAST, GBP6, GJA3, GJB2, GJB5, GJB6, GLTP, GM2A, GNA15, GPC1, GPR15LG, GRHL3, GSDMA, GSDMC, HAS3, HCAR2, HCAR3, HEPHL1, HES2, HOXC13, HOXD10, HOXD11, HR, HS3ST6, HSD17B1, HSPA1A, HSPB1, HSPB3, HTR7, IFFO2, IFNE, IGFL1, IGFL3, IGSF3, IL1A, IL1R2, IL1RN, IL20, IL20RB, IL24, IL36A, IL36B, IL36G, IL36RN, IRX2, IRX4, IVL, KCNK7, KCTD1, KCTD11, KLC3, KLK12, KLK13, KLK14, KLK5, KLK6, KLK7, KLK8, KPLCE, KPRP, KREMEN1, KRT1, KRT10, KRT13, KRT14, KRT15, KRT16, KRT17, KRT2, KRT24, KRT31, KRT34, KRT4, KRT5, KRT6A, KRT6B, KRT6C, KRT75, KRT77, KRT78, KRT79, KRT9, KRTDAP, LCE1A, LCE1C, LCE1F, LCE2A, LCE2B, LCE2C, LCE3A, LCE3D, LCE3E, LGALS7, LGALS7B, LGALS9C, LHX5, LORICRIN, LPAR3, LY6D, LY6G6C, LY6K, LYLDT1, LYPD2, LYPD3, LYPD5, MAB21L3, MAP3K6, MEAK7, MICALL1, MMP1, MMP10, MMP28, MMP3, MRLN, MUC15, MUC21, NCCRP1, NDRG1, NECTIN1, NIPAL4, NPBWR1, NRG1, NTF4, NXPH4, OTOP3, PADI1, PADI3, PARD6G, PAX9, PCP4L1, PGLYRP3, PGLYRP4, PHLDB3, PI3, PKP1, PLA2G2F, PLA2G3, PLA2G4D, PLA2G4E, PLCH2, PNLIPRP3, PNPLA1, POU3F1, PRR9, PRSS27, PSAPL1, PSORS1C2, PTHLH, RAB38, RAB7B, RAET1E, RAET1G, RAET1L, RDH12, RHCG, RIN1, RNASE7, RNF222, RNF225, RPTN, S100A12, S100A2, S100A3, S100A7, S100A7A, S100A8, S100A9, S1PR5, SACK1A, SACK1C, SBSN, SCEL, SDR9C7, SERPINB11, SERPINB12, SERPINB13, SERPINB2, SERPINB3, SERPINB4, SERPINB7, SGK1, SH2D5, SLAMF9, SLC10A6, SLC39A2, SLC52A1, SLURP1, SNX31, SOST, SOX15, SOX7, SPINK5, SPINK6, SPINK7, SPRR1A, SPRR1B, SPRR2A, SPRR2B, SPRR2D, SPRR2E, SPRR2F, SPRR2G, SPRR3, SPRR4, ST6GALNAC2, TBX1, TBX6, TCHH, TENM2, TENT5B, TFAP2A, TGM1, TGM5, THBD, THEM5, TINCR, TM4SF19, TMEM154, TMEM40, TMEM79, TMPRSS11A, TMPRSS11B, TMPRSS11D, TMPRSS11E, TMPRSS11F, TNFRSF18, TNNI2, TNNT3, TP53AIP1, TP63, TPRG1, TREX2, TRIM16, TRIM7, TRPV3, TRPV4, TSLP, UCN2, UGT1A7, ULBP2, UPK1A, UPK2, UPP1, USH1G, VSIG10L, VSNL1, WFDC12, WFDC5, WNT3A, WNT4, WNT7A, WNT7B, XG, ZNF185, ZNF385A, ZNF750
Column: 13062_2025_598_MOESM2_ESM.xlsx-Table_S7_cluster_genes_PanCan-clst_3

Genes (57): AGR3, ANXA10, ARFGEF3, B3GNT6, B3GNT7, C9orf152, CACNA1D, CAPN8, CAPN9, CATSPERB, CEACAM5, CEACAM6, CEMIP, CLDN18, CTSE, DHRS9, DQX1, ELAPOR1, EPHA10, FAM174B, FUT2, FUT3, GALNT5, GKN1, HS3ST1, ICA1, KPNA7, LGALS9B, MLPH, MMEL1, MS4A8, MUC5AC, MUC5B, MUC6, MUCL3, MYEOV, ONECUT3, PLEKHS1, PNKD, POF1B, PPP1R1B, PRRT1B, SACK1E, SFTA2, SHROOM1, SLC6A14, SMIM31, SPACA4, SPDEF, ST6GALNAC1, TCN1, TFF1, TFF3, TMC5, VSIG1, WFDC3, ZG16B
Column: 13062_2025_598_MOESM2_ESM.xlsx-Table_S7_cluster_genes_PanCan-clst_5

Genes (326): AADAC, ABCA6, ABCB11, ABCB4, ABCC2, ABCG5, ABCG8, ACAA1, ACKR2, ACOT12, ACOX2, ADH1A, ADH1B, ADH1C, ADH4, ADH6, ADI1, AFM, AFMID, AFP, AGFG2, AGMO, AGTR1, AGXT, AHSG, AKR1C4, AKR1D1, ALAS1, ALB, ALDH4A1, ALDOB, AMBP, AMDHD1, ANG, ANGPTL3, ANGPTL8, ANXA9, AOX1, APCS, APOA1, APOA2, APOA4, APOA5, APOB, APOC1, APOC2, APOC3, APOF, APOH, APOM, AQP9, ARG1, ARID3C, ART4, ASGR1, ASGR2, ATF5, AZGP1, BAAT, BLVRB, BPHL, C2, C4BPA, C4BPB, C5, C6, C8A, C8B, C8G, C9, CA5A, CBR1, CCL16, CD5L, CEBPA, CES1, CFB, CFH, CFHR1, CFHR2, CFHR3, CFHR5, CHAD, CLDN14, COLEC11, COX6A2, COX7B2, CP, CPB2, CPN1, CPN2, CPS1, CREB3L3, CRIP3, CRP, CTH, CUX2, CYP11A1, CYP17A1, CYP1A1, CYP27A1, CYP2A6, CYP2C18, CYP2C8, CYP2C9, CYP2D6, CYP2E1, CYP3A4, CYP4A11, CYP4A22, CYP4F2, CYP4F3, CYP7A1, CYP8B1, DAO, DCXR, DECR1, DEPDC7, DGAT2, DIO1, DKK4, ECI2, ENPP1, ENPP7, EPHX1, EPO, ETFB, ETNK2, F10, F11, F12, F13B, F2, F5, F7, F9, FADS6, FAH, FETUB, FGA, FGB, FGF21, FGG, FGGY, FGL1, FMO3, FMO5, FTCD, FTL, FUOM, FYB2, G6PC1, GALK1, GALT, GAMT, GAS2, GATA4, GBP7, GC, GCGR, GCKR, GGCX, GLT1D1, GLTPD2, GLYCTK, GNMT, GPAM, GPC3, GPLD1, GPT, GRB14, GRHPR, GSTA1, HABP2, HAO1, HGFAC, HJV, HMGCL, HP, HPD, HPR, HPX, HRG, HSD11B1, HSD17B13, HSD17B6, HSPB9, IGFBP1, IGSF23, INHBC, INHBE, ITIH1, ITIH2, ITIH3, KLB, KLKB1, KNG1, LBP, LBX2, LEAP2, LECT2, LEPR, MASP2, MAT1A, MBL2, MPC2, MST1, MT1A, MTTP, MYOM1, NAGS, NR1I3, NUDT7, OIT3, ONECUT1, ONECUT2, ORM1, ORM2, OSGIN1, OTC, PAGE1, PAH, PAQR9, PC, PCK2, PCSK6, PCTP, PCYT2, PFKFB1, PGLYRP2, PHYH, PIK3C2G, PIPOX, PKLR, PLA2G12B, PLG, PLIN1, PLIN5, PNPLA3, PNPO, PON1, PON3, POR, PPP1R3G, PRG4, PROC, PROZ, PTGR1, QPRT, RBP4, RDH16, REEP6, RGN, RHBG, RND1, RTP3, SAA2, SARDH, SCARB1, SDS, SEC14L4, SELENOP, SEPHS2, SERPINA1, SERPINA10, SERPINA11, SERPINA3, SERPINA4, SERPINA5, SERPINA6, SERPINA7, SERPINC1, SERPIND1, SERPINF2, SHBG, SLC10A1, SLC13A3, SLC13A5, SLC16A11, SLC17A2, SLC22A1, SLC22A7, SLC22A9, SLC25A20, SLC25A47, SLC27A5, SLC2A2, SLC30A10, SLC38A3, SLC38A4, SLC43A1, SLC51A, SLCO1B1, SLCO1B3, SMLR1, SPP2, SPRYD4, SRD5A2, SSX1, ST6GAL1, STBD1, SULT1A1, SULT2A1, TAT, TDO2, TF, TFR2, THPO, THRSP, TLCD4, TM4SF4, TM6SF2, TMEM53, TMEM86B, TMPRSS6, TTC39C, TTPA, TTR, UGT1A1, UGT1A4, UGT2B10, UGT2B11, UGT2B15, UGT2B4, UPB1, VTN
Column: 13062_2025_598_MOESM2_ESM.xlsx-Table_S7_cluster_genes_PanCan-clst_6

Genes (388): A4GALT, ACKR3, ACTN1, ADAM12, ADAM33, ADAMTS12, ADAMTS14, ADAMTS15, ADAMTS16, ADAMTS2, ADAMTS4, ADAMTS7, ADAMTSL1, ADGRA2, ADRA2A, AEBP1, ANGPTL2, ANKRD1, ANTXR1, APCDD1L, ARSI, ASPN, AXL, BCAR3, BDKRB2, BGN, BHLHE22, BHLHE40, BMP1, BNC2, BOC, C11orf24, C1QTNF1, C1QTNF2, C1QTNF6, C1R, C1S, C3, C5orf46, CALB2, CALD1, CALHM5, CAPN6, CAV1, CAVIN1, CAVIN3, CCBE1, CCDC80, CCN1, CCN2, CCN4, CCN5, CD151, CD248, CD276, CDH11, CDR2L, CERCAM, CH25H, CHPF, CHSY3, CILP, CILP2, CKAP4, CLMP, CMKLR2, CNOT12, COL10A1, COL11A1, COL12A1, COL13A1, COL14A1, COL15A1, COL16A1, COL18A1, COL1A1, COL1A2, COL27A1, COL3A1, COL4A1, COL4A2, COL5A1, COL5A2, COL5A3, COL6A1, COL6A2, COL6A3, COL8A1, COL8A2, COLEC12, COMP, COPZ2, CORIN, CPXM2, CREB3L1, CRISPLD2, CTHRC1, CTSK, DACT1, DCBLD1, DCN, DDR2, DIO2, DIO3, DKK1, DKK2, DPT, DSTN, DUSP4, DUSP5, ECM1, EDIL3, EDNRA, EFEMP1, EFEMP2, EFNA5, EHD2, EHD4, ELN, EMILIN1, EMP1, EPYC, EVC, EXT1, F2RL2, FAM114A1, FAM180A, FAM20C, FAP, FBLIM1, FBLN1, FBLN2, FBLN5, FBN1, FGF7, FHL2, FIBIN, FKBP10, FKBP7, FKBP9, FLRT2, FMOD, FN1, FNDC1, FOXF2, FOXL1, FRMD6, FSTL1, FSTL3, FZD1, FZD2, FZD7, FZD8, G0S2, GAS1, GEM, GFPT2, GLI3, GLIS2, GLT8D2, GPNMB, GPX8, GREM1, GRP, GXYLT2, HAS1, HAS2, HIC1, HMCN1, HS3ST3A1, HSPG2, HTRA3, IBSP, IER5L, IFITM3, IGFBP3, IGFBP4, IGFBP6, IGFL2, IL1R1, IL6, INHBA, ISLR, ISM1, ITGA11, ITGA5, ITGB5, ITGBL1, KANK4, KCNS3, KDELR2, KDELR3, KIRREL1, KLHL30, LAMA2, LAMA4, LAMB1, LAMC1, LAYN, LBH, LGALS1, LIF, LMCD1, LMNA, LOX, LOXL1, LOXL2, LRP1, LRP10, LRRC15, LRRC17, LTBP1, LTBP2, LTBP4, LUM, LURAP1L, MAF, MARVELD1, MATN3, MEDAG, MEOX1, METRNL, MEX3D, MFAP2, MFAP4, MFAP5, MFGE8, MGP, MICAL2, MMP11, MMP13, MMP14, MMP19, MMP2, MOXD1, MRC2, MRGPRF, MSC, MSX2, MXRA5, MXRA8, MYO1B, MYO1C, MYO1E, MYOF, NBL1, NFATC4, NID1, NID2, NKX3-2, NKX6-1, NNMT, NOTCH3, NR2F2, NUAK1, NXN, OLFML1, OLFML2B, OLFML3, OMD, OSR1, OSR2, P3H2, P3H3, P3H4, P4HA2, P4HA3, PALLD, PARVA, PCDH18, PCDH7, PCOLCE, PDGFA, PDGFRA, PDGFRB, PDGFRL, PDLIM4, PDLIM7, PDPN, PHETA2, PHLDB2, PLAT, PLAU, PLAUR, PLK2, PLOD1, PMEPA1, PODN, PODNL1, POGLUT2, POSTN, PPEF1, PPIC, PRDM6, PRELP, PRKG1, PROCR, PRR16, PRRX1, PRRX2, PRSS23, PTGFRN, PTGIS, PXDN, QSOX1, RAB13, RAI14, RARRES2, RCN1, RCN3, RGS16, RGS3, RHBDF1, RNASE1, ROR1, ROR2, RRAS, RSPO3, S1PR2, S1PR3, SCARA5, SCARF2, SELE, SELENOM, SEMA3C, SERPINE1, SERPINF1, SERPING1, SERPINH1, SFRP1, SFRP2, SFRP4, SGCD, SH3PXD2B, SIX5, SLC2A10, SLC7A8, SLIT2, SMTN, SNAI1, SNAI2, SNX9, SOCS3, SOD3, SPARC, SPHK1, SPON2, SPSB1, SRPX2, SSC5D, SSPN, ST6GALNAC5, STC2, STRA6, SULF1, SULF2, SVEP1, TBX18, TEAD2, TGFB1I1, TGFB3, TGFBI, THBS1, THBS2, TIMP1, TIMP3, TMEM119, TMEM158, TMEM200B, TMEM45A, TNC, TNFAIP6, TNN, TSHZ2, TSPAN9, TUBB6, TUSC1, TWIST1, TWIST2, VEGFC, VGLL3, VWA1, WNT2, WTIP, XIRP1, ZDHHC1, ZNF469, ZNF703
Column: 13062_2025_598_MOESM2_ESM.xlsx-Table_S7_cluster_genes_PanCan-clst_7

Genes (234): ACSL5, ADAP1, ADGRG7, AIFM3, ALDH1B1, ANKRD40CL, AOC1, APOBEC1, ARL14, ASB9, ASCL2, ASL, ATOH1, ATP10B, ATP7B, AXIN2, B3GALT5, BCL2L14, BCL2L15, BEST2, BMP4, BNIP5, BTNL3, BTNL8, C11orf86, C2CD4A, C2CD4B, C3orf85, C5orf52, CAPN5, CASP5, CCDC68, CCL20, CCL24, CCNI2, CCRL2, CDH17, CDX1, CDX2, CEACAM1, CEACAM7, CFTR, CHP2, CIDEC, CIMIP2C, CLCA1, CPNE7, CRIPTO, CXCL2, CXCL3, CYP2W1, CYP4F12, DEFA5, DEFA6, DHRS11, DMBT1, DNAJC15, DPEP1, EDAR, EFNA2, ENTPD8, EPHB2, EPS8L3, ERN2, ESRRA, ETHE1, ETS2, FA2H, FABP2, FABP6, FAM3D, FER1L6, FFAR4, FOXA2, FOXA3, FOXD2, FZD5, GAL3ST2, GATA6, GCNT3, GMDS, GPA33, GPR35, GPX2, GSDMB, GUCA2A, GUCY2C, HEPACAM2, HEPH, HSD17B2, HTR1D, IHH, IL22RA1, INSC, ISX, ITLN1, ITPKA, IYD, KBTBD12, KCNE3, KCNQ1, KCTD14, KLK1, KRT20, KRTAP5-1, LCN15, LEFTY1, LFNG, LGALS4, LGR5, LHFPL7, LRRC31, LRRC66, LY6G6D, LYPD8, MEP1A, MGAM2, MGAT4B, MNX1, MOGAT2, MS4A12, MTMR11, MUC12, MUC13, MUC17, MUC2, MUC3A, MYO1A, MYO7B, MYORG, NAT2, NEK3, NGEF, NKX2-3, NMUR2, NOS2, NOTUM, NOX1, NPSR1, NR0B2, NR1I2, NXPE1, NXPE2, NXPE4, ODAM, OLFM4, PDX1, PHETA1, PHGR1, PIGZ, PIP5K1B, PKDCC, PLA2G10, PLCB4, PLEKHA6, POLD4, PPARG, PPP1R14D, PPP1R36, PRELID2, PROM1, PRSS3, PRSS33, PRXL2B, PTPRH, PTPRR, PVR, R3HDML, RBP2, REG1A, REG4, RETNLB, RFLNA, RUBCNL, SAMD5, SAXO5, SHH, SI, SLC12A2, SLC13A2, SLC19A3, SLC1A7, SLC22A3, SLC26A3, SLC28A2, SLC35C1, SLC35D2, SLC35E4, SLC5A1, SLC6A20, SLC9A3, SLCO4A1, SNORC, SOWAHA, SP5, SPINK1, SPINK4, SPIRE2, SSTR5, SSUH2, STAMBPL1, STYXL2, SULT1B1, TBX10, TESC, TFF2, TLDC2, TM4SF20, TMC7, TMEM150B, TMEM236, TMEM74B, TNFRSF11A, TNFSF11, TNNC2, TOR4A, TOX3, TPRN, TPSG1, TRABD2A, TRIM31, TRIM54, TRPA1, TRPM6, TSPAN8, TUBAL3, UGT1A10, UGT2B17, VIL1, VILL, WNK4, XK, XPNPEP2, ZG16
Column: 13062_2025_598_MOESM2_ESM.xlsx-Table_S7_cluster_genes_PanCan-clst_8

Genes (1116): AACS, AATF, ABCF1, ABRACL, ABT1, ACAT2, ACOT7, ACTB, ACTG1, ACTL6A, ACTL8, ACTMAP, ACTR5, ACTRT3, ADAM19, ADAT3, ADCK5, ADISSP, ADORA2B, ADRM1, AFG2B, AHCY, AIMP2, AK2, AKR1E2, ALDH16A1, ALG3, ALG6, ALYREF, AMMECR1, ANAPC15, ANAPC7, ANLN, ANP32B, APEX2, APOBEC3B, ARHGAP11A, ARHGEF39, ARID3A, ARPC2, ARPC3, ARPC5, ARPC5L, ASCC2, ASF1B, ASPM, ATAD2, ATAD3A, ATAD3B, ATG4D, ATG9B, ATIC, ATP1B3, ATP23, ATP6V0A4, ATP6V1C2, ATRIP, AUNIP, AUP1, AURKA, AURKB, AVEN, BAK1, BARD1, BARX1, BCL2L12, BEND3, BFSP1, BID, BIRC5, BLM, BLOC1S3, BOP1, BORA, BRCA1, BRCA2, BRI3BP, BRIP1, BRME1, BTG3, BUB1, BUB1B, BUB3, BYSL, BZW2, C12orf56, C14orf119, C18orf54, C19orf47, C1QBP, C1orf159, C1orf174, C1orf35, C1orf74, C21orf58, C4orf46, C5orf34, C8orf76, C9orf40, CABLES2, CABYR, CACYBP, CAD, CALB1, CAPN15, CARHSP1, CARM1, CASP2, CBR3, CBX2, CBX3, CCDC137, CCDC138, CCDC34, CCDC77, CCDC86, CCHCR1, CCNA2, CCNB1, CCNB2, CCNE1, CCNE2, CCNF, CCT2, CCT4, CCT5, CCT6A, CCT8, CD82, CDC123, CDC20, CDC25A, CDC25B, CDC25C, CDC45, CDC6, CDC7, CDCA2, CDCA3, CDCA4, CDCA5, CDCA7, CDCA7L, CDCA8, CDH24, CDIN1, CDK1, CDK16, CDK2, CDK5RAP1, CDKN2A, CDKN2D, CDKN3, CDT1, CEBPG, CENPA, CENPE, CENPF, CENPH, CENPI, CENPK, CENPL, CENPN, CENPO, CENPS, CENPU, CENPV, CENPW, CEP131, CEP152, CEP55, CEP72, CEP85, CFL1, CGAS, CHAC1, CHAC2, CHAF1A, CHAF1B, CHEK1, CHEK2, CHTF18, CIP2A, CKAP2, CKAP2L, CKS1B, CKS2, CLN6, CLSPN, CLUH, CMC1, CMC2, CMSS1, CNIH4, CNN2, CNOT11, CNOT9, COA6, COA7, COLGALT1, COQ2, COQ3, CPAP, CPNE1, CPOX, CPSF1, CPSF3, CPSF4, CPTP, CPXM1, CSK, CSTF2, CTNNBIP1, CTNNBL1, CTPS1, CTSV, CYB5R2, CYCS, CYP27B1, DAP3, DARS2, DAXX, DAZAP1, DBF4, DBF4B, DCAF13, DCAF15, DCLRE1B, DCPS, DCTPP1, DCUN1D5, DDOST, DDX11, DDX27, DDX28, DDX56, DEFB126, DEPDC1, DEPDC1B, DGAT1, DHFR, DHX34, DHX37, DIAPH3, DKC1, DKKL1, DLGAP5, DLK2, DLX4, DLX6, DMBX1, DMC1, DMRTA2, DNA2, DNAAF5, DNAJB1, DNAJB11, DNAJC9, DNMT1, DNMT3B, DNPEP, DNTTIP1, DOLPP1, DONSON, DOT1L, DPH2, DPP3, DPP9, DRG1, DSCC1, DSN1, DTL, DTX2, DTYMK, DUS1L, DUS2, DUS3L, DUT, DVL1, E2F1, E2F2, E2F4, E2F7, E2F8, EBNA1BP2, EBPL, ECT2, EDEM2, EEF1AKMT4, EFNA3, EFTUD2, EGFL6, EIF1AD, EIF2S2, EIF3B, EIF3I, EIF4A3, EIF4E2, EIF4EBP1, EIF5A, EIF5AL1, EIF6, ELF4, ELOC, ELOVL3, EMC8, EME1, EMG1, ENO1, ENTR1, ENTREP3, ENY2, EPHB3, EPHB4, EPOP, ERAL1, ERCC6L, ERGIC3, ESCO2, ESPL1, ETV4, EXO1, EXOSC1, EXOSC2, EXOSC3, EXOSC7, EXOSC8, EZH2, F8A1, FAAP24, FADD, FAM111B, FAM178B, FANCA, FANCB, FANCC, FANCD2, FANCE, FANCI, FARSB, FASN, FASTKD4, FBN2, FBXL6, FBXO43, FBXO45, FBXO46, FBXO6, FDFT1, FDPS, FEN1, FEZF1, FGF19, FGF3, FH, FHL3, FIBCD1, FIGNL1, FIRRM, FKBP1A, FKBP4, FLAD1, FNDC10, FOXD1, FOXK2, FOXL2, FOXM1, FOXRED1, FOXRED2, FRAT2, FRMD8, FSAF1, FSCN1, FTSJ1, G6PD, GAL, GALNT6, GAPDH, GAR1, GARS1, GART, GAS2L3, GATAD2A, GEMIN2, GEMIN4, GEN1, GGCT, GGH, GINS1, GINS2, GINS3, GINS4, GJB7, GLA, GLE1, GLI1, GLRX3, GMNN, GMPS, GNB1L, GPHRA, GPR153, GPR50, GPSM2, GRIN2D, GRK6, GRN, GRWD1, GSTP1, GTF2E2, GTF3A, GTF3C5, GTPBP3, GTPBP4, GTSE1, H1-10, H1-5, H2AC11, H2AC13, H2AC14, H2AC20, H2AX, H2BC11, H2BC13, H2BC17, H2BC9, H3C2, H3C3, H3C7, H3C8, HAPLN3, HASPIN, HAUS1, HAUS5, HAUS8, HCCS, HDAC1, HDGF, HDHD5, HELLS, HENMT1, HGH1, HILPDA, HJURP, HM13, HMBS, HMCES, HMGA1, HMGA2, HMGB2, HMGB3, HMMR, HNRNPAB, HNRNPF, HORMAD1, HOXA1, HOXD13, HPDL, HPRT1, HROB, HSPA6, HSPE1, HYAL3, HYLS1, IDH2, IER5, IFITM1, IGF2BP2, IGF2BP3, IGFBP2, IKBKE, IL11, IL23A, IL37, ILF2, IMP4, IMPDH1, INCENP, INTS7, IQGAP3, IRAK1, ISY1, ITGAE, ITGB3BP, ITPRIPL1, KARS1, KCNG1, KCTD5, KDM1A, KIAA2013, KIF11, KIF14, KIF15, KIF18A, KIF18B, KIF20A, KIF20B, KIF22, KIF23, KIF24, KIF2C, KIF4A, KIFC1, KLF16, KLRG2, KMT5C, KNL1, KNOP1, KNSTRN, KNTC1, KPNA2, KPTN, KREMEN2, KTI12, LAPTM4B, LDHA, LDHB, LDHC, LDLRAP1, LETM1, LIG1, LIN9, LMNB1, LMNB2, LPAR2, LRFN4, LRR1, LRRC3, LRRC45, LRRC59, LSG1, LSM2, LSM3, LSM5, LY6E, LYAR, LYPD6, MAD2L1, MAD2L2, MAGEA11, MAGEA4, MAGEB17, MAGOH, MAGOHB, MAMSTR, MAP2K3, MASTL, MCIDAS, MCM10, MCM2, MCM3, MCM4, MCM5, MCM6, MCM7, MCM8, MCOLN3, MCUB, MDFI, MDK, MED18, MED30, MED8, MELK, MELTF, MEN1, MESP2, MEST, METTL1, METTL23, MGME1, MICB, MIIP, MIS18A, MIX23, MKI67, MMACHC, MMP9, MMS22L, MOGS, MOV10, MPHOSPH6, MPLKIP, MREG, MRPL11, MRPL13, MRPL15, MRPL16, MRPL18, MRPL37, MRPL39, MRPL4, MRPL47, MRPS15, MRPS16, MRPS18C, MRPS5, MRTO4, MSTO1, MTA2, MTBP, MTERF3, MTFR2, MTHFD1, MTHFD1L, MTHFD2, MXD3, MYBBP1A, MYBL2, MYC, MYCL, MYO19, MYPOP, NACC1, NADK, NANS, NARF, NASP, NAT10, NCAPD2, NCAPG, NCAPG2, NCAPH, NCAPH2, NCBP2AS2, NCLN, NDC1, NDC80, NDE1, NEIL3, NEK2, NELFCD, NFE2L3, NHLRC1, NHSL1, NIF3L1, NIFK, NIP7, NKD2, NKIRAS2, NKX2-5, NLE1, NLRP2, NME1, NMI, NMU, NOB1, NOC2L, NOC4L, NOL10, NOP16, NOP56, NPLOC4, NPM3, NR2C2AP, NRM, NSMCE2, NSUN5, NTS, NUDCD1, NUDT1, NUDT5, NUF2, NUP107, NUP188, NUP210, NUP37, NUP62, NUP85, NUP93, NUTF2, NXT1, OIP5, OR2B6, ORAI1, ORC1, ORC5, ORC6, OSTC, OTUB2, OTX1, P3H1, PABPC1, PABPC4, PAFAH1B3, PAICS, PAQR4, PARPBP, PBK, PCLAF, PCNA, PCSK9, PDCD11, PDCD2L, PDCD5, PDHA1, PDSS1, PEDS1, PFDN4, PFN1, PGAM5, PGAP2, PGD, PGP, PHF19, PHF5A, PHGDH, PIF1, PIGU, PIM1, PIMREG, PINX1, PITX1, PITX2, PKMYT1, PKN3, PLAC1, PLAGL2, PLCB3, PLEKHF1, PLEKHG4, PLEKHG4B, PLK1, PLK4, PLP2, PLXNA1, PMAIP1, PML, PNLDC1, POLA2, POLD1, POLD3, POLE, POLE2, POLE3, POLE4, POLQ, POLR1C, POLR1D, POLR1G, POLR2H, POLR3G, POLR3K, POP1, POP4, PPIA, PPIF, PPIH, PPIL1, PPM1G, PPP1CA, PPP1R14B, PPP4C, PPRC1, PRAME, PRDX1, PREP, PRICKLE3, PRIM1, PRIM2, PRMT2IP, PRPS2, PRR11, PRR19, PRR5, PRSS12, PRSS21, PSMA1, PSMA3, PSMA4, PSMA5, PSMA7, PSMB2, PSMC3IP, PSMD11, PSMD2, PSMD3, PSME2, PSMG1, PSPH, PSRC1, PTBP1, PTDSS1, PTK7, PTMA, PTRH2, PTTG1, PUDP, PUM3, PUS1, PUS7, PUSL1, PXMP2, PYCARD, PYCR1, R3HDM4, RAB32, RABIF, RACGAP1, RAD18, RAD51, RAD51AP1, RAD54L, RAD9A, RAE1, RALY, RAN, RANBP1, RANGAP1, RBL1, RBM38, RBMX2, RCC1, RCC2, RCCD1, RDM1, RECQL4, REEP4, REXO5, RFC2, RFC3, RFC4, RFC5, RFWD3, RHBDF2, RHEBL1, RHNO1, RIBC2, RIOX1, RMI2, RNF126, RNF7, RNPEP, RNPS1, RP9, RPA3, RPIA, RPL17, RPL39L, RPN1, RPN2, RPP25, RPP30, RPP38, RPP40, RPS6KA4, RPS6KB2, RPUSD1, RPUSD3, RRM1, RRM2, RRP1, RRP12, RRP1B, RRP36, RRP7A, RRP9, RRS1, RTKN2, RTN4R, RUSC1, RUVBL1, SAAL1, SAC3D1, SACK1D, SAE1, SAMD1, SAPCD2, SARS2, SASS6, SBNO2, SCRIB, SDF4, SDHB, SEC61G, SEMA7A, SF3A2, SF3B4, SF3B6, SGO1, SGO2, SH3BGRL3, SH3BP1, SHCBP1, SHKBP1, SHMT2, SHOX2, SIAH2, SIGMAR1, SIRT7, SIVA1, SIX2, SKA1, SKA3, SKP2, SLBP, SLC16A1, SLC19A1, SLC1A5, SLC25A15, SLC25A19, SLC25A33, SLC25A43, SLC25A5, SLC26A6, SLC27A3, SLC29A1, SLC2A1, SLC35A2, SLC38A5, SLC52A2, SLC5A6, SLC7A5, SMARCD2, SMC1B, SMC4, SMPD4, SNRPA, SNRPA1, SNRPB, SNRPB2, SNRPC, SNRPD1, SNRPE, SNRPF, SNRPG, SPAG5, SPC24, SPC25, SPDL1, SPDYC, SPINDOC, SQLE, SRD5A3, SRM, SRPK1, SRRT, SRSF2, SSBP1, SSC4D, ST6GALNAC4, STEAP1B, STEAP3, STIL, STK26, STK38, STMN1, STRIP2, SULT1E1, SUV39H1, SUV39H2, SZRD1, TACC3, TAF11, TAF5, TAF9, TAGLN2, TALDO1, TARBP2, TARS1, TBC1D31, TBC1D7, TCF19, TCF3, TCOF1, TCP11, TDP1, TEAD4, TEDC1, TEDC2, TERT, TESMIN, TEX30, TFAP4, TFDP1, TGIF2, THOC3, THOC5, THOC6, THOC7, TICRR, TIMCC, TIMELESS, TIMM23, TIMM8A, TIPE1, TIPIN, TK1, TKT, TLCD3A, TLNRD1, TLX1, TLX3, TMC6, TMEM106C, TMEM201, TMEM250, TMEM39B, TMEM41A, TMEM44, TMEM70, TMEM97, TMPO, TMSB10, TNFRSF25, TNNI3, TNNT1, TOE1, TOMM34, TOMM40, TONSL, TOP1MT, TOP2A, TOPBP1, TOR2A, TOR3A, TP53, TP73, TPD52L2, TPI1, TPRKB, TPST2, TPX2, TRABD, TRAF2, TRAF4, TRAF7, TRAIP, TRIAP1, TRIB3, TRIM11, TRIM28, TRIM59, TRIP13, TRMU, TRNAU1AP, TROAP, TSACC, TSEN54, TSLIG1, TTF2, TTK, TTLL12, TTLL4, TUBA1B, TUBA1C, TUBB, TUBB4B, TUBG1, TWNK, TXN, TXNDC17, TYMS, TYSND1, UBAC1, UBALD2, UBE2C, UBE2L3, UBE2S, UBE2T, UCK2, UCKL1, UFD1, UHRF1, UMPS, UNG, UQCRFS1, UQCRH, URB2, USB1, USP18, UTP14A, VANGL1, VDAC2, VDAC3, VPS37B, VRK1, WDHD1, WDR4, WDR5, WDR53, WDR62, WDR74, WDR76, WDR77, WNK2, WRAP53, WRAP73, XAGE2, XPO5, XRCC2, XRCC3, XXYLT1, XYLB, YARS1, YARS2, YBX1, YBX2, YBX3, YDJC, ZC3H3, ZDHHC12, ZDHHC16, ZDHHC18, ZMYND19, ZNF280A, ZNF296, ZNF367, ZNF526, ZNF598, ZNF706, ZNRF1, ZP3, ZWILCH, ZWINT, ZYX
Column: 13062_2025_598_MOESM2_ESM.xlsx-Table_S7_cluster_genes_PanCan-clst_9

Genes (116): A1CF, ABCC3, ACADS, ACE2, ACSS2, ACY3, AGMAT, AKR7A3, ALDH2, ALPI, AMN, ANKS4B, ANXA13, ANXA4, ARSL, ATP1B1, BAIAP2L2, BCO1, BTBD16, C12orf75, CCL15, CDHR2, CDHR5, CES2, CES3, CGREF1, CHDH, CLDN2, CLRN3, CYP2B6, CYP2J2, CYP3A5, CYSTM1, DDC, DECR2, DNAJC22, DOK4, ERLN, FABP1, FCGRT, FGFR4, FUT6, GALM, GDA, GIPC2, GJB1, GRM8, GSTK1, GUCA2B, HHLA2, HKDC1, HMGCS2, HNF1A, HNF1B, HNF4A, HNF4G, HNMT, HRCT1, IL17RB, KLC4, LRRC19, MGLL, MLXIPL, MOGAT3, MPST, MYOM3, MYRF, NHERF4, NLRP6, NOSTRIN, NPC1L1, NR5A2, OAF, PANK1, PAPSS2, PAQR5, PCK1, PGCKA1, PRAP1, RASL11A, RNF128, RNF186, SATB2, SEMA4G, SGK2, SLC27A2, SLC39A14, SLC39A5, SLC44A3, SLC51B, SLC67A1, SLC6A19, SMIM24, SMIM32, SPNS2, SULT1C2, SYT13, TINAG, TM4SF5, TMEM139, TMEM171, TMEM176A, TMEM176B, TMEM82, TMT1B, TREH, TRIM10, TRIM15, TSPAN12, TTC38, TTLL6, UGT8, UNC5CL, UNC93A, USH1C, VNN1
Column: 13062_2025_598_MOESM2_ESM.xlsx-Table_S7_cluster_genes_PanCan-clst_10

Paper: PMC11753169 (part 1 of 12)
